Paper: PMC8923442 (part 4 of 4)
Gene lists read by software from the paper's tables and supplementary files (Rummagene). Names were converted to human gene symbols, whatever the organism studied; row order is not kept.

Column: pntd.0010166.s008.xlsx-S1E_Table-S1E_Table_Upregulated_genes_in_ZIKV-infected_myotubes_over_mock_myotubes
Genes (1255): CADPS2, AMIGO2, VIM, ABCC3, GAS6, DIAPH2, MOCOS, LMCD1, AOC1, CAP1, N4BP1, PRKCD, RET, SLC2A1, UNC5B, NAMPT, FRMD4A, CNTNAP1, MDK, ZWINT, SLC6A9, RNF19B, P3H3, DHRS3, ZC3HAV1, H3C13, HAPLN3, SGK1, SRGN, MYBL2, DTL, TNFRSF11B, IL12RB1, ZFPM2, LGI4, C3AR1, NEDD9, HBEGF, SLC2A12, COL18A1, PCSK5, HAS2, ESCO2, PHLDB2, PDK1, BTC, APCDD1L, FOXL1, PARP10, C5orf46, CSAG1, SEL1L3, ITGA2, POSTN, PLK2, PARP12, ITPRIP, SESN2, ANPEP, SKA1, CACNA1E, L3HYPDH, IFIT1, ARRDC2, CDKL1, BAHCC1, ATP2B4, SPTBN5, IGFBP2, PLEKHG4B, CCDC71L, COL8A1, SMARCA5, SERPINH1, GGT5, TRIL, TAGLN2, GCA, PSAT1, TLR4, IFIT3, HEG1, TRADD, ERAP1, RP2, CDK1, PRDM1, TCN2, THSD1, ORC1, KRTAP1-5, CDC25C, FOSL1, CYP2J2, RASGRP3, KRT7, TRIM56, GJA1, CPA4, DENND5A, TK1, CAV2, CYP26B1, VCPIP1, SLC7A5, FCHSD1, DRAM1, MT1M, IL7R, PTGIR, DBR1, SEMA4B, UBA6, SERPINE2, GMPR, UBE2L6, VRK2, FRMPD4, H3-3B, ST8SIA4, HSD17B14, EPOP, NLGN2, PADI1, SLC15A3, RUBCN, RPS6KC1, IFNL1, FBN1, BST2, IER5, CTSS, CENPE, IL7, FBXO39, HLA-DOB, CKAP4, ASS1, GPR158, EIF2AK2, DAPK2, CCRL2, NUSAP1, SLCO5A1, IFITM1, CBR1, LNPEP, TWF1, ERMN, B2M, B4GALT4, PDCD1LG2, MPP4, SCPEP1, FAP, PLK1, CAMK2N1, HRH1, NUAK2, DKK3, PANX1, MYC, GLDN, TMEM87B, COL5A2, ICAM1, CXCL6, RIGI, GLIPR1, ATF3, LIPC, PTGER4, RARB, STING1, BNIP3L, HOXB9, TNFSF18, BRIP1, MALT1, OGFR, TMEM123, PATL1, FKBP1B, RBMS2, RAB27B, MOV10, JAK2, SIPA1L1, CLDN16, TMOD3, H2AC8, EMP1, RBM43, CASP1, TAPBPL, GRIP2, TRIM5, PRRG4, RMDN2, BAZ1A, PATL2, CPT1A, CD2AP, ZBP1, FHL2, IGFBP6, ADAMTSL1, CLIC4, OAS1, NDC80, KIF5C, AKAP7, SLFN12, ANKIB1, TRIM38, IFIT1B, TNFSF4, PCK2, CEACAM1, KLF6, SLC9A1, OTUD4, CREBRF, FOXN2, PLSCR2, PHLPP1, ARHGEF38, PSME2, TPX2, GIMAP2, HSH2D, LOC728743, ITPR1, SCLT1, HMCN2, CHMP5, ENPEP, CALHM5, TMEM229B, CIART, PGM2, TNFAIP6, RRAS2, FAM111B, HSPA5, SEMA4D, DTX3L, GREM1, EXPH5, NRP1, DIAPH3, DUSP6, ERO1A, FXYD5, CADM1, DNER, CKAP2L, IFI27, APCDD1, OPTN, CBR3, BATF3, LAMA1, KITLG, RAI14, THEMIS2, APLN, CLSPN, CCND1, PHLDA2, ADORA2B, NFKBIA, PSMB9, ACSL5, SHFL, RSAD2, BRCA2, ADAM19, NUF2, REEP3, MFSD12, VNN2, TNFRSF1B, ATP10A, SLC30A7, IFIT5, MEFV, MAP2, NOD1, PML, GABBR1, PIK3AP1, EPB41L2, RARRES1, DENND3, ATP8B3, STAP2, GPD2, H2AC16, POU3F3, MAFF, AURKB, PLXDC2, STX11, CCNL1, SQOR, ICAM5, C6orf132, SEZ6L2, SLC16A3, ZNF654, CNP, PFKFB4, SERPING1, PARP14, HMMR, AGA, EXT1, ANGPT1, ESM1, PIMREG, STYK1, STX1B, SOCS3, PTMA, RMI2, MYEOV, TDRD7, GINS1, CD14, ORC6, KIAA1755, PRCP, ARHGEF19, PARP11, FANCD2, IFI6, DLC1, CACNA1A, IFIT2, PBK, HSPG2, LMOD1, GOLGA8A, LOX, PCDHGA4, ROS1, SMIM14, STAT6, TAGLN, ARSI, C3orf38, TGFB2, STX17, IL1RAP, LOXL3, CRYBG1, FOXM1, SLC39A14, ZFP36L2, ADM2, IFI35, ALCAM, SHOX2, YEATS2, GCH1, SHCBP1, APOBEC3F, LTBP2, CD274, NOD2, TLR2, KIF2C, SCAMP1, PLOD2, PTPRJ, SSTR2, WASHC4, TRPA1, JAG1, ZNF620, TLR3, LY6E, MTMR11, BLTP3A, RBM3, KIRREL1, SLFN11, CEP152, AHR, MKI67, UBA7, RAD54L, GNB4, PTGER2, NCF2, HAVCR2, TNFAIP3, UNC93B1, LITAF, LRRC32, IL4I1, RIPK1, MYD88, PDIA5, TMX1, KRTAP2-3, TRIM21, SCIN, ZNF600, ARHGAP26, ATAD2, ETV6, PRC1, CYP4V2, ACTG1, RHEBL1, HEPH, FEM1C, ASPM, HERC5, CDH2, PCLO, ASAH2B, STARD4, LGALS9, C2, WNT5B, CREB3L1, ARHGAP20, RND3, ADAMTSL3, MILR1, SGO2, CASP8, HTRA3, CCNA2, TNFSF15, TCIRG1, LAMA4, SPHK1, CARD10, ARL6IP6, TLR1, CIT, TRIM22, PARP8, SPAG4, IQGAP3, PGAM1, VCAM1, SPC25, APOBEC3G, CXCL2, PCED1B, FSTL1, C4orf54, RSPO3, ITGBL1, FLNB, IFNB1, TTC39B, GBP5, SLFN5, RNF114, DNAH10, CEP55, NDRG1, ADAMTS15, MR1, PDE4A, BTN3A3, H2BC12, BEST1, KCNE4, CLMP, ADAM9, NCAPH, CACNG8, USP42, ZNF267, GEN1, EPSTI1, ANKRD30B, SFRP4, RCN3, LAMA3, WARS1, GSDMD, CD47, PLAUR, DOCK10, C1GALT1C1, ASPH, ACSM5, CALR, MFAP2, ZNF136, KLF10, SRGAP1, ELOVL3, ARHGAP21, GBP3, P3H1, FRMD5, IL18BP, ZNFX1, NPR3, ARPC5, AGBL2, IL1R1, C1R, PCDH10, ERFE, STMN3, MYO7B, CCN2, BLZF1, CALCOCO2, ADGRA2, DYNLT1, SOWAHC, NLRP10, CALD1, ARSK, DDIAS, TSKU, PLK4, NID2, SLC2A3, PLAAT4, VEGFA, RNF13, B3GALNT1, HIF1A, TNC, KCNJ15, NUDCD1, PHACTR1, CASP4, NOCT, TGM2, COL6A3, NGFR, BMAL2, ERRFI1, SP110, COL4A2, MARCHF4, TAP1, EFNB2, ATL3, SP100, ARHGAP29, EDNRA, H2AC13, PLAAT2, GAREM1, CXCL1, RBCK1, PRKD2, KIF4A, ADAM12, F2RL2, HJURP, H2AC11, IL6ST, EDN1, KNL1, CENPK, S1PR3, DDX60L, PFKP, GADD45A, SORCS2, F3, TNFSF13B, KMO, SLC25A28, RHBDL2, ETV7, PAX5, ZIK1, POLQ, TIMP3, PTN, NKX3-1, PLEKHA4, FRMD3, HES2, KIF20B, C17orf67, CFH, PRR16, HKDC1, STOM, AK4, TAP2, ITGB2, IRF2, ADAMTS1, VXN, EVA1A, SP140L, GTSE1, TEC, CMTR1, CILP, CCDC194, ALK, SLC30A1, TMEM63A, FUT4, CDH11, CCNE2, ZNF710, CILP2, COL6A1, SERPINB9, CUL4B, NIM1K, PDGFRL, BCL2L13, LRP1, NBN, GALNT12, IER3, PDZD2, ANKFY1, SAV1, ERP44, GALNT5, RRM2, IRF7, CMPK2, CFI, DKK1, KIF20A, PIWIL4, CXCL11, GOLGA8B, PDIA3, RAB42, CXorf38, BDKRB2, SERPINE1, EMILIN1, POGLUT3, MARCKS, CTSO, HDX, BTN3A1, TNFSF10, ABCC1, ECM1, PROCR, MTHFD2, TXK, BIRC5, STEAP1, NLRC5, CAV1, RNF149, TMEM106A, NFIL3, CCL5, MCL1, DSP, APBB2, TCEA1, CHSY1, PABIR3, SOCS2, CCR1, PRPS2, TFPI, TRANK1, SULF1, DISC1, IL17RE, GPR180, CCBE1, SH2D1B, TMEM62, FILIP1L, OAF, APOL1, ARID5B, PAPPA, CFLAR, TENT5A, VEGFC, SDK2, CXCL10, UBE2C, SAMD9, PTBP1, PARP9, BATF2, HLA-B, SGO1, GRIA1, ANGPTL1, MLPH, HSPA13, MLKL, P4HA1, SLC16A1, APOBEC3B, PKP3, HELZ2, ERAP2, ALDH1L2, MAN1A1, CD164, GADD45B, IRF9, HELB, INHBB, XRN1, RORB, RNF213, CRIM1, PLOD1, ADGRE1, FPR3, EXTL2, CCL2, DCP1A, KISS1, DNAJB4, MOXD1, STC2, TRIM14, TRIM69, CENPH, CCDC146, TICRR, AZI2, ARL6IP1, SEC24D, TENT5C, KCTD11, ACKR4, CCND2, WDFY1, IKZF2, PTK7, COL15A1, TRIB3, MTFR2, RAB8B, CENPF, CLDN1, SAMD9L, MX2, GLI3, PTPRH, TFPI2, HES1, INHBA, SETX, PDLIM1, FMO3, AGRN, KDELR3, HSP90B1, SOX5, GAB3, IGFBP7, PARP4, C4B, COL12A1, TMEM171, PDIA6, RAB3B, RCAN1, PCGF5, CDC20, CGAS, FHIP2A, PI4K2B, GCNT1, IFI30, SLAMF8, MT2A, TNFRSF14, CDCA2, CDKL5, COL7A1, GAL3ST4, AFAP1, ZNF618, NLRP3, NAV1, FRRS1, SFI1, SYT1, HLA-E, APOL6, ITGA5, HS3ST3B1, IGFBP5, IFI16, ADAM15, TMEM130, PSORS1C1, MYLK, APOL3, COL1A2, TRAM1, NCAPG, TYMP, CMKLR1, SOCS1, ALG2, BTN3A2, GPBP1, PAPPA2, SLC1A5, IFITM3, ZNF470, PHF11, ZNF350, SPATA13, DDO, FKBP11, RAD51AP1, HIVEP1, DIRAS3, SNIP1, PDE4B, CLDN23, C4A, MAML2, GPR146, SPTLC2, ATXN7, GRIK4, OAS2, ADGRG6, ITM2B, LGALS8, USP33, BMP1, HERC6, COL6A2, HLA-G, NFKBIZ, DPYD, PEAK1, DLGAP5, DEPDC1, BBX, HLA-C, APOL2, ETS1, PRR11, STAT1, SYT7, LOXL1, EXO1, ZNF587B, GCNT4, NRG1, MELK, ALPL, CASS4, H2BC11, CACNA1I, JADE2, COL4A1, PHGDH, ACTN1, PHACTR4, PTK2B, H2AC4, ZMYND15, LGMN, SCG2, PCLAF, S1PR2, ZNF619, CD7, PSMB8, KRT34, PCDHB7, HTR2A, HFE, EEF1AKMT3, MKX, ZNF107, CRISPLD2, RIPK2, ATP8B1, COL1A1, CD38, GTPBP1, TACC3, WNT5A, TMEM140, FCGBP, NEMP2, NOTCH3, POLA2, TTK, IER2, AGTR1, KCTD14, SDC4, LIPA, DHX58, ARL5B, FAS, TIMP1, CD74, AMOTL2, IFIH1, CYP1B1, SACK1D, ADPRS, EREG, ADAMTS12, GBP1, TROAP, IFI44, ZNF699, IGFBP3, FHL3, MYCBP2, SPAG5, RGS20, BIRC2, SPTA1, FRMD6, TMEM45A, RTKN2, NT5C3A, PNPT1, ISG15, EDEM1, NOTCH2, SLC1A3, PPM1K, C4orf33, PTGFR, QSOX1, COL5A3, CXCL8, BTG3, TCF4, KIF11, IDO1, FAM111A, FNDC3A, MAK, MSR1, SEMA7A, TRIB1, FGF2, UBQLNL, EHD4, CHST11, FOXC2, NUB1, KIFC1, C8orf34, CTBS, ZNF92, HERPUD1, ITGA11, CERCAM, H2BC3, FBXO5, IL6, SUSD4, C1S, STAT2, SNX6, CH25H, CXCL16, ITGA1, SAMHD1, MATN2, CDC42EP4, KIF14, AXL, NOC3L, PPP2R2A, IFI44L, IL15, SHISA5, KCNT2, PRKCE, RELB, MT1E, CAVIN2, CXCL3, TEK, MOV10L1, OLFML3, KIF18B, GDF6, THY1, VLDLR, BIRC3, GBP2, UBE2Z, FPR1, GBP4, USP18, NFE2L3, PPIB, AQP1, HLA-A, TSPAN2, ANLN, TES, MX1, SERPINB8, ENO1, MXRA5, BGN, H2BC10, HLA-F, BUB1B, ZNF217, MYH9, C5orf15, MEGF6, RXFP1, FGFR1, KDM6A, RHBDF2, SMCHD1, PSG1, KIF15, MICB, SECTM1, EGR1, TNF, FGF1, SLC7A11, ENDOD1, ECE1, ELN, N4BP2L1, PLSCR1, GTPBP2, IL12A, CHAC1, OSGIN1, CARD16, TOP2A, LAMB1, PSMB10, IRF1, OAS3, UNC5C, ISG20, EXOSC9, FOXS1, SLC3A2, DAB2, DDIT3, H3C12, H3C10, TGFBI, FKBP9, LYN, GARS1, CPA2, ACTB, ZCCHC2, PTPRO, RASA2, OASL, TRAPPC3L, DNPEP, ANXA3, OXTR, NMI, USP15, SSC5D, KRT17, ADAR, TNKS2, TWIST2, CSF1, AMZ1, BCL10, EFEMP1, EPHA2, RUFY4, IGFBP4, SLC8A1, NEDD1, LMNB1, PVALB, DPYSL5, VCAN, RBBP6, SERTAD4, ELF4, SPOCD1, AIM2, KIRREL3, XBP1, IL22RA1, LOXL2, TRIM25, ADAMTS2, PXDN, TLN1, PTX3, SLC18B1, ECM2, ASPHD2, THSD4, LAMC2, ZDHHC22, HK2, CA9, DPYSL3, RRBP1, RBMXL1, ZC3H12A, ELF1, CCNB1, ID1, IQGAP1, SEMA3G, CCN1, SCARB2, IL20RB, SAT1, CIMAP1B, GPC6, B3GALT5, PTPRE, APOD, RAB20, FBXO6, EMB, BICC1, AIDA, NCOA7, NR3C1, PPL, ASF1B, PDGFRB, H2BC17, CSRNP1, ERICH3, CRLF1, STC1, B3GALT2, BUB1, DNAJA1, CDCA8, IL15RA, XAF1, NECTIN2, ARSJ, ESPL1, IKBKE, PLPPR4, FN1, HES4, FLNA, SEMA3A, LAP3, LGALS3BP, LIMA1, PDIA4, REC8, LIF, STARD5, H2BC8, MAP3K8, EPHA7, CFB, NEK2, FBLN5, COL5A1, PTER, CCDC80, HPSE, IFITM2, NAPA, TRIM26, UAP1, TGM1, TSPAN5, STIL, ITGB3, TRAFD1, JUNB, CASP7, COL3A1, GALNT3, NID1, RTP4, EGR2, TCAF2, MOB1A, NPTX2, LPIN2, BNIP3, FANCI, PODN, ENG, DUSP5, PXYLP1, LVRN, UGCG, LHFPL6, CPED1, MET, C3, THBS1, ANGPTL4, COL11A1, SLFN12L, MASTL, FMR1, PMP22, ZNF395, NRXN2, TAPBP, GFPT2, GSG1, ENC1, ZNF430, CCNB2, ADCY7, CPE, ERCC6L, NT5E, PRSS23, TMPO, GPR68, PKD1L1, EGFR, TLE4, TRPV2, DDX60, C1QTNF1, MOB3C, SLC15A4, H2AC12, CDCA5, SDSL, ZNF224, THBS2

Column: pntd.0010166.s008.xlsx-S1E_Table-Unnamed_1
Genes (1253): BTC, NBN, HLA-E, PARP8, DAB2, SULF1, ZMYND15, PSORS1C1, MOCOS, MYC, HFE, LOXL1, CD74, LTBP2, IFI35, IFNB1, APOBEC3G, ABCC1, ARPC5, TMEM140, PLAAT2, ADORA2B, ZNF587B, ANGPT1, PHLDB2, DLGAP5, POLA2, VEGFA, TNFAIP3, FHL3, TRIM26, REEP3, DPYD, LIF, CCNE2, RRM2, LIMA1, MXRA5, PDE4B, RTKN2, TACC3, PLAAT4, DTL, PDK1, DAPK2, STING1, CDH11, ITGB2, RCAN1, TNFSF15, FKBP11, MKI67, ATL3, F2RL2, GJA1, DDX60, CXCL6, RNF114, SRGAP1, PTK7, COL1A2, FNDC3A, SOCS1, SGK1, NAMPT, ZBP1, TRIM38, CEP55, EMB, MFAP2, B4GALT4, MICB, KIF11, GOLGA8A, MAML2, HES4, DNAH10, IGFBP2, MOB3C, N4BP2L1, PCLAF, EPHA7, CASS4, SLC1A3, TCN2, GALNT12, SLC2A3, DNAJB4, ARHGAP26, UNC5B, CFB, FAM111B, FBLN5, ZNF470, CRLF1, HEPH, TWIST2, ARL6IP6, MSR1, EIF2AK2, DNER, H2AC16, MAK, ADAR, PRKCD, SEMA4B, CPA4, TSPAN2, STAP2, IKBKE, ATXN7, PLK4, TES, PLEKHA4, SLC7A11, PROCR, SPC25, C1R, B3GALT5, SCG2, MDK, PSMB9, SLCO5A1, BUB1B, ZWINT, IGFBP3, FXYD5, LRRC32, TAGLN, PHLPP1, RASA2, CCBE1, ITGA5, ANKRD30B, PLPPR4, IL15RA, NEK2, PLXDC2, IL18BP, MASTL, UNC93B1, IL6ST, CCNA2, IFIT1B, MR1, PCED1B, CCN1, ECM2, SLAMF8, IER3, CHAC1, CILP2, STARD4, GBP2, LIPA, ZFP36L2, COL4A1, BIRC3, SLC1A5, TCIRG1, BMAL2, ADGRE1, THEMIS2, WASHC4, PHACTR4, BAZ1A, CEP152, IER5, UBA6, DDIAS, NLRP10, EPSTI1, PARP4, THSD1, EXPH5, C5orf15, IL1RAP, ARHGAP21, H2BC17, STC2, C2, IGFBP4, ADAM9, CCRL2, HLA-A, CXCL10, SPATA13, RMI2, S1PR3, VXN, PML, CDKL1, ARHGAP20, IFI16, SIPA1L1, GTSE1, GCH1, CXorf38, SAMHD1, PIWIL4, ERAP2, ETV6, TDRD7, FSTL1, DNAJA1, VIM, OAS3, SCPEP1, F3, PRKCE, ZNFX1, EEF1AKMT3, EDNRA, APOL1, ICAM5, RCN3, PTBP1, KRTAP2-3, CDC20, TRANK1, TLE4, RPS6KC1, PTMA, NDC80, ITGBL1, PRKD2, NLRP3, GLDN, PPIB, TRADD, MARCHF4, SLC16A1, PKD1L1, TRIM25, PLSCR1, PARP9, THY1, CMPK2, TRAFD1, SNX6, LITAF, THSD4, DTX3L, MLPH, IFI44, TYMP, SMARCA5, PARP12, CD38, STX11, IL20RB, TMX1, MYEOV, HLA-DOB, KIRREL3, TCAF2, FANCD2, ZNF710, MTHFD2, NEMP2, SPAG4, RBCK1, GTPBP1, TRPA1, APOBEC3F, ARHGEF19, PCDHB7, ANLN, CCND2, MARCKS, REC8, ASF1B, SYT7, ERP44, OTUD4, TRIB1, PDIA5, ROS1, PTGIR, GALNT5, KDM6A, COL4A2, HMMR, MFSD12, KISS1, LOXL3, CCNB2, DIAPH2, CDK1, ERICH3, CKAP2L, BDKRB2, IFIT1, CPT1A, BATF3, ASAH2B, SMCHD1, LAMA4, FAS, ZC3HAV1, CARD16, H3C3, WARS1, H2BC12, SNIP1, ERO1A, DDIT3, TAGLN2, H2AC4, TEK, GPR146, CADM1, DHRS3, CALD1, SPTLC2, PLK2, ENDOD1, SFI1, FOXS1, RSAD2, COL6A2, IL17RE, SHCBP1, SAMD9, CCR1, EREG, FBXO39, ZNF395, JAK2, H3C12, CENPH, FPR1, DIRAS3, OPTN, CIMAP1B, HS3ST3B1, GBP3, COL8A1, ADAMTS2, CYP2J2, HES1, BTG3, SLC7A5, STX1B, GLIPR1, BRIP1, GOLGA8B, HELB, SH2D1B, SACK1D, ANKIB1, HSPA13, STYK1, MT1E, MAP2, DLC1, AMZ1, GSG1, UGCG, ZCCHC2, PTX3, IFITM2, PGAM1, BEST1, TMEM171, B3GALT2, C4A, SDSL, ST8SIA4, CGAS, USP42, NID2, GAL3ST4, APOL3, FEM1C, HDX, CDH2, ADAMTSL1, ATP8B3, PRR11, AURKB, TWF1, XAF1, VCAM1, RNF13, RTP4, FOXC2, ETS1, C8orf34, BATF2, ITGA2, NAPA, NEDD9, SUSD4, ID1, CASP7, GPC6, ARRDC2, H2AC13, SOCS2, DPYSL5, PTK2B, DEPDC1, PDIA6, LPIN2, BTN3A3, CBR3, CILP, RIPK2, TLR1, GIMAP2, RNF19B, EDEM1, CADPS2, AFAP1, CXCL3, STAT2, CD47, GDF6, NRP1, CTSO, C3, HERC5, FBXO6, TFPI, NLRC5, IL22RA1, BLZF1, APCDD1, AIDA, PRSS23, P3H3, CPE, PVALB, UAP1, RRBP1, SECTM1, FRRS1, SESN2, ELN, SHISA5, TTC39B, CIT, TNF, USP15, TLR4, IL6, PBK, TFPI2, OSGIN1, PHF11, RAI14, RORB, RBMS2, RSPO3, TRIM69, PLSCR2, ZNF136, MELK, KIF15, NR3C1, SCIN, CASP1, DBR1, SOWAHC, ITGB3, ADGRG6, CIART, MKX, CALCOCO2, FANCI, PDIA3, FGFR1, SRGN, CAVIN2, HIF1A, ARSJ, PDCD1LG2, MCL1, SERPINB9, DUSP6, PSME2, LMNB1, LAMA3, HSH2D, HERC6, GEN1, GCNT4, CD7, SPAG5, ARHGAP29, FRMD3, SGO1, NCF2, RELB, CACNA1I, SORCS2, RHBDL2, RBBP6, PTN, PARP11, HEG1, ESM1, ASPH, STEAP1, H2AC12, DIAPH3, TGFB2, FCHSD1, PRPS2, VNN2, IL12A, NRG1, IER2, BICC1, C3AR1, ZNF267, GSDMD, CENPK, KIF20B, PLK1, GLI3, AGBL2, NUSAP1, LGI4, NUB1, BST2, NOTCH3, CCL2, NUAK2, SCAMP1, STARD5, CDC25C, CLMP, TNFRSF14, BCL10, C5orf46, MX2, SLFN12L, GGT5, LGALS3BP, NOCT, MYH9, ECE1, IL12RB1, VLDLR, TXK, MPP4, STMN3, IL7, ADAMTSL3, APOBEC3B, ARSK, ELF1, CENPE, PRC1, NCOA7, KIAA1755, NUF2, RMDN2, ALCAM, RHBDF2, EFNB2, CERCAM, H2AC11, EFEMP1, DKK1, EGFR, ACSL5, COL12A1, LOXL2, IGFBP5, PTPRE, IDO1, SPTA1, AHR, STOM, TGM1, LMCD1, PTPRH, AGTR1, TNKS2, HSPA5, RIPK1, EPOP, RAB20, CHMP5, C1QTNF1, MT1M, SP140L, TRIL, POGLUT3, ZNF217, APBB2, AKAP7, SEZ6L2, TICRR, ANGPTL1, TMPO, IRF2, KCTD11, L3HYPDH, OAS1, PARP10, STIL, IFIH1, C6orf132, TMEM87B, HRH1, PRRG4, ATP8B1, ACSM5, CNTNAP1, TNFSF18, PTGFR, H3C13, ANGPTL4, STAT6, TSPAN5, TCF4, TNC, IFIT5, SSTR2, GAREM1, EVA1A, TRIB3, OAF, H3-3B, ADAMTS1, COL6A1, HBEGF, IGFBP7, SDK2, DKK3, LMOD1, OLFML3, ZNF654, PTER, SLFN5, THBS2, XBP1, C1S, GNB4, CXCL2, ISG20, INHBB, IRF7, CDKL5, ERCC6L, PABIR3, KCNE4, HSPG2, RRAS2, ADAMTS15, KRTAP1-5, RARRES1, OXTR, FHIP2A, GAS6, EPB41L2, TMEM130, LHFPL6, FRMD5, ASPM, TNFSF4, WNT5B, APOL6, PCGF5, ANPEP, CAV2, CFH, UBE2Z, SPHK1, FRMD6, H2BC11, RBMXL1, MEGF6, BLTP3A, DISC1, OGFR, CDCA8, KIF5C, PPL, TRIM5, PSMB8, GFPT2, TK1, ARID5B, MAN1A1, ERFE, NCAPH, SYT1, APOL2, KCNJ15, CSF1, UBQLNL, MOB1A, KIF2C, OAS2, PCDH10, GRIA1, IFI44L, ATF3, ELOVL3, UNC5C, ITPR1, IFNL1, PARP14, ZNF600, NKX3-1, LGMN, PSMB10, DDX60L, COL11A1, PRCP, PXYLP1, SEMA3G, VEGFC, HSD17B14, DYNLT1, FLNA, DHX58, ADAMTS12, CLDN16, PANX1, MAP3K8, CASP8, EHD4, NT5C3A, DRAM1, FAM111A, PDLIM1, MYO7B, ZNF430, HERPUD1, PIK3AP1, ADAM15, FPR3, SQOR, HAS2, QSOX1, RAB3B, PODN, LGALS8, ESPL1, CCL5, PGM2, TNFSF13B, LAP3, PRDM1, FBN1, MT2A, IKZF2, FGF1, CCNL1, MET, CPA2, KITLG, PXDN, PPP2R2A, HLA-C, FMR1, PCDHGA4, APOD, SETX, RXFP1, ZFPM2, GREM1, TIMP3, INHBA, APLN, TMEM63A, FKBP9, JUNB, CLIC4, TOP2A, ATP2B4, SERPINE2, PTPRO, CBR1, TRIM22, CENPF, C1GALT1C1, AMIGO2, CUL4B, GPR68, GADD45A, APCDD1L, PHACTR1, ICAM1, NMI, TGFBI, FMO3, CCND1, PDZD2, SHOX2, CD14, EDN1, C4orf54, P3H1, LGALS9, GCA, STAT1, COL6A3, CD2AP, ZNF107, DENND5A, CCDC80, BIRC2, CLDN1, SCLT1, SKA1, SGO2, BAHCC1, ECM1, CXCL16, THBS1, SLC15A4, KIRREL1, RAB27B, ENO1, SDC4, RBM43, EMP1, LNPEP, PFKFB4, TMEM62, RNF213, CCDC194, SLC3A2, ESCO2, RFLNA, MALT1, TMEM45A, OASL, BRCA2, ANKFY1, ETV7, BNIP3L, FUT4, AOC1, NFKBIZ, CACNG8, ARHGEF38, PSG1, CA9, HELZ2, CMKLR1, LAMA1, ASS1, CAV1, USP33, DNPEP, RP2, P4HA1, TRAPPC3L, KDELR3, BTN3A1, AGRN, SPTBN5, KLF6, ABCC3, HPSE, ENC1, TRPV2, DOCK10, SLC18B1, SERPINH1, FGF2, COL3A1, TNFSF10, BMP1, EXOSC9, TENT5C, NRXN2, COL5A1, SEL1L3, HMCN2, COL18A1, POU3F3, NLGN2, COL1A1, SLC2A12, ZNF92, PCSK5, IQGAP1, ENPEP, CD164, BNIP3, RUBCN, CCNB1, NCAPG, MYCBP2, ADCY7, SLC15A3, FOXN2, FHL2, CYP26B1, HJURP, S1PR2, ITGA1, PKP3, ADM2, TCEA1, B2M, EPHA2, CREB3L1, SLC6A9, CTBS, GAB3, NOD1, HK2, TLN1, KCTD14, PLEKHG4B, CARD10, CASP4, ALDH1L2, TNFRSF1B, CNP, TEC, USP18, HLA-F, NPTX2, SLC30A7, TENT5A, DUSP5, ALPL, TPX2, COL5A3, IL15, MYBL2, NOD2, PDGFRL, JADE2, PLOD1, SERPINB8, SFRP4, CD274, RASGRP3, AGA, RARB, WNT5A, SERPINE1, SOCS3, CALHM5, NID1, SEMA7A, CDC42EP4, PDGFRB, TGM2, NOC3L, CREBRF, HTR2A, TNFRSF11B, NIM1K, DSP, CRYBG1, BIRC5, ZIK1, EMILIN1, PLOD2, PIMREG, ADPRS, SAT1, C4B, IFI6, LRP1, SP110, CAMK2N1, ITM2B, PATL1, HAPLN3, PNPT1, FBXO5, ADAM12, IFIT2, JAG1, VRK2, CFI, EXT1, C17orf67, PCK2, PMP22, EXTL2, LAMC2, ZDHHC22, MOV10, PTGER4, MTFR2, C4orf33, KIF18B, ARSI, FOXM1, CXCL11, RHEBL1, SLFN11, SLC30A1, TIMP1, CPED1, SHFL, RNF149, ISG15, GINS1, ITGA11, PHLDA2, TMEM229B, FCGBP, TRIM21, KRT7, GCNT1, CHST11, GTPBP2, GABBR1, CRISPLD2, NT5E, KIF14, TLR3, TAP1, PATL2, SEMA4D, TLR2, BGN, RAD51AP1, CYP1B1, SAMD9L, LOX, ACKR4, FLNB, IFITM1, CXCL1, FAP, GPR180, KRT34, PSAT1, ENG, PTGER2, CXCL8, SLFN12, ALG2, GPR158, LY6E, DPYSL3, ZNF620, B3GALNT1, ADAM19, CYP4V2, GPD2, IRF9, SAV1, RAB42, CEACAM1, ZNF350, GALNT3, CFLAR, MYD88, TRIM56, STC1, MTMR11, PDIA4, CLDN23, AXL, ACTG1, RND3, CLSPN, SERPING1, CAP1, NPR3, KRT17, MYLK, IFI30, CACNA1E, BTN3A2, SEMA3A, ERAP1, PHGDH, PTPRJ, KCNT2, MILR1, SLC16A3, SCARB2, FKBP1B, PRR16, RBM3, SLC25A28, TAPBPL, KMO, HTRA3, UBA7, CACNA1A, IFIT3, SP100, SOX5, EXO1, CH25H, FILIP1L, ZNF618, ASPHD2, CCDC71L, HOXB9, GMPR, TMEM106A, HKDC1, GRIP2, CSRNP1, CTSS, HSP90B1, BCL2L13, GBP5, PAPPA2, GBP4, NAV1, ERMN, NOTCH2, BUB1, IRF1, HES2, LIPC, ORC6, GBP1, FOXL1, AZI2, IL4I1, KIF4A, CSAG1, NECTIN2, ZNF619, ELF4, HAVCR2, FN1, RAB8B, GRIK4, RET, CDCA2, MOV10L1, UBE2C, IGFBP6, DENND3, SLC39A14, WDFY1, FOSL1, PADI1, NEDD1, KIFC1, IQGAP3, RAD54L, ALK, SEC24D, BBX, N4BP1, SSC5D, UBE2L6, TRAM1, MEFV, TRIM14, NFIL3, EGR2, KIF20A, SLC8A1, EGR1, MOXD1, ARL5B, SMIM14, TTK, VCAN, ANXA3, TAP2, GADD45B, CCDC146, H2AC8, MAFF, PDE4A, YEATS2, CRIM1, RUFY4, PFKP, TROAP, CMTR1, CCN2, AMOTL2, COL5A2, ERRFI1, HLA-B, SPOCD1, PPM1K, CKAP4, IL1R1, NGFR, CHSY1, FRMPD4, SERTAD4, DDO, NFKBIA, PEAK1, COL7A1, AQP1, TMOD3, XRN1, HLA-G, SLC9A1, TMEM123, IFI27, VCPIP1, RIGI, PCLO, TNFAIP6, KLF10, CDCA5, NUDCD1, AIM2, ACTN1, POSTN, NDRG1, SLC2A1, ARL6IP1, TAPBP, PI4K2B, TSKU, ACTB, IL7R, PAX5, HIVEP1, COL15A1, MATN2, POLQ, ATP10A, MX1, CALR, H2BC3, STX17, DCP1A, ZNF224, H3C10, GPBP1, NFE2L3, ZC3H12A, ITPRIP, AK4, PAPPA, IFITM3, LVRN, ORC1, KNL1, LAMB1, ZNF699, LYN, ATAD2, FRMD4A, MLKL, C3orf38, PLAUR, RGS20, ADGRA2

Column: pntd.0010166.s008.xlsx-S1F_Table-S1F_Table_Downregulated_genes_in_ZIKV-infected_myotubes_over_mock_myotubes
Genes (408): TAF9B, SPRY2, CACNG1, TMEM143, MRPL41, RASL10B, FOXO4, RBM38, UQCR10, GATD3, FGF13, DNAJA4, PHKG1, STRBP, BLCAP, LPAR4, PKD1L2, RAB17, ST3GAL5, DMAC1, SLC25A23, TMEM120A, COQ8A, SHISA4, MANEAL, APOBEC2, EML6, ENO3, MISP3, TYRO3, DUSP26, EEPD1, SLC2A4, MREG, STON1, PGAM2, NOXA1, GPD1, HCFC1R1, CENPV, TIMM8B, TMEM256, PLCD4, SLC6A19, POPDC3, MICOS13, KREMEN1, UQCC6, TMEM117, LGALS12, FBXO2, ACSF2, TNNC2, ATP6V0E2, RBFOX1, F12, DHRS7C, STOX2, TMCC2, PLAAT5, MPC1, CYFIP2, NUDT8, MYBPC2, C1orf105, COL14A1, DIRAS1, ITGA10, SAT2, MACROD1, PIAS2, METRN, GPD1L, AK1, UQCC5, PRODH, NDUFC2, LIPH, COX6A2, TRAPPC2L, PYGM, IQANK1, IL17B, EPCIP, PPARGC1A, SWI5, MTURN, MYOM1, CBX7, TCTA, CFAP61, ACTR3B, ZNF219, EVI2A, ABLIM3, FABP3, TMEM38B, LRRC39, CMTM4, MINDY1, SPTBN4, PET100, PCYT2, ADGRV1, LIMCH1, TMA7, NANOS1, CHCHD10, MYL5, FSD2, DLGAP1, COX14, CERK, VDAC3, TMEM170B, FBP2, SAC3D1, SLC45A3, WASF3, ATP5MF, PKHD1, FAM171A1, EIF3L, RRAGD, PGA4, GIP, PRXL2A, IRF6, TCEAL7, MYL11, CMBL, GAMT, CAPN6, SELENOP, PSEN2, CIMAP3, WFIKKN2, MAPKAP1, UBE4B, TPRG1, ST3GAL4, RAB4A, NIPSNAP3B, COX7B, NDUFAF8, ACYP2, CC2D2A, KLRG1, ASB16, FRAT2, PRADC1, PTGES3L, GPC4, PREPL, TTL, LDB3, C11orf71, NATD1, IZUMO4, PGA5, HTR2B, FTCDNL1, ACACB, RAB26, TPPP3, PIERCE2, GDF11, SEMA6C, ANGPTL6, NDUFAF6, HOXA5, CTDSPL, HOXA6, ELAVL2, HSPE1, FAM184A, FAT3, SNCB, ACHE, ASPNAT, LIN7B, ITGAE, SGCG, MYL6B, USP6, TMEM97, ANGPTL7, KLHL31, BCR, LRRC20, TNNT1, BTBD6, ZNF540, SLC25A4, CTSH, MYL1, ADRA2C, PRRT4, MOCS2, WNT4, GPRC5B, THRSP, NUDT3, INSYN2A, TFF3, SCUBE2, PARD6A, CYP3A4, GET1, RD3, TNNC1, C15orf61, SLC40A1, SACK1H, REPS2, MYBPC1, COLQ, LMOD3, MYOM2, HOPX, RASSF2, TRPM8, PODXL2, FAM78A, LTK, FGF7, ACO1, C1orf21, MOSPD1, STAC3, GABARAP, SNRNP25, PRRT1, ATP2A1, FAM13C, DEPTOR, SYNM, PRRX1, DGCR6, COX17, SCRG1, RTN4R, SLC26A4, SPX, CYP2R1, ARB2A, FNDC4, BPHL, SYPL2, MCRIP2, TNNT3, DCXR, TMEM169, GCAT, MVD, CCDC169, ACO2, LRFN4, HHATL, FUZ, IFTAP, LRRC14B, ZNF106, FGFBP2, CASTOR2, TXN2, YPEL3, VSTM2L, CTNNA3, CREG2, AMPD1, S100A13, PGBD4, WDR31, HOMER3, BEAN1, POLR2L, PC, MRPL34, KCTD7, GRK4, NDRG2, TMEM233, AKT1S1, VPS37B, ATP6V1F, CLN8, AGAP1, DIO2, PLCD3, ENHO, WSCD1, NDUFA11, NECAB3, CA7, HOXA7, EFCC1, SLC29A2, CNIH3, NCS1, SLC6A8, RPL23, SNRPN, XIRP2, ASB1, TMEM38A, RNF157, FITM1, ATP6V1G2, KLHL40, PHYH, ARHGEF37, MIF, LNP1, MESP1, MVK, CARHSP1, ADSL, GKAP1, SPSB4, CSRNP3, HSPB7, OR7A5, RSAD1, OTUD3, TFRC, CAV3, MTLN, NT5M, ATPSCKMT, TSPAN13, SMIM5, SRL, ANKRD9, PTGS1, PKIG, CACNB1, MYH7B, DBNDD1, PTP4A3, GCHFR, VAT1, GJD4, CRYAB, UQCRH, PCBD2, ADSS1, LRRN1, TMOD1, KRT10, MAFA, NT5DC2, HOXC9, SLCO4A1, CLMN, YIPF7, NDRG4, TP53TG3D, PGA3, CD36, BEX2, LAGE3, RAB40B, MB, FBXL22, ULK3, CHGB, MRPL33, BCAT2, REEP2, MRAP2, AMY2B, FAM89B, RPL26, GAB2, ABCA7, ITM2C, HLF, ZSCAN4, TCEAL1, TIMM21, MRLN, QPRT, TCAP, SLN, KLHL41, CHADL, ASB14, IMMP1L, DBH, SRPK3, COQ9, NT5C1A, MAP1LC3A, MCHR1, DBI, PDK2, CLCN4, RPL6, ZSWIM7, CDK5R1, TCEAL4, SVIL, P2RX5, CLDN5, MYBPH, KLHL2, SDHAF4

Column: pntd.0010166.s008.xlsx-S1F_Table-Unnamed_1
Genes (416): GABARAP, CC2D2A, RAB26, FBXO2, KLHL31, CHGB, EEPD1, LRRC39, LINC01897, PRRT1, ASB16, MRLN, LDB3, WSCD1, SYNM, CDK5R1, PGA4, PREPL, VPS37B, GPD1, SWI5, ACSF2, COL14A1, SLCO4A1, CNIH3, MT-CO2, SLC29A2, FAM78A, GCHFR, SDHAF4, ELAVL2, LRRC14B, TMEM233, SLC26A4, FAM171A1, MRPL34, TNNT3, DMAC1, HOXA5, CTDSPL, TMEM120A, COQ9, KLHL2, LGALS12, RRAGD, TIMM8B, UQCRH, HHATL, GJD4, TYRO3, GIP, ZSWIM7, CLN8, EFCC1, SVIL, ZNF540, PKIG, PHKG1, PLCD4, LRRN1, PTGS1, RAB4A, CIMAP3, SLC6A8, DNAJA4, KCTD7, MAPKAP1, PRODH, HOMER3, MPC1, TNNC2, UQCR10, MAFA, MICOS13, PRRX1, AK1, C15orf61, ADSL, PLCD3, MT-ND3, SYPL2, LIMCH1, NATD1, GAMT, ATP2A1, CACNB1, ABCA7, C11orf71, TAF9B, DUSP26, TIMM21, ANGPTL6, DCXR, MCHR1, BEAN1, CHCHD10, PODXL2, ATP6V1G2, SAC3D1, TMOD1, MISP3, CAPN6, STAC3, NECAB3, PIERCE2, MYBPC2, ST3GAL4, ZNF219, SHISA4, IQANK1, EIF3L, TPRG1, APOBEC2, MTLN, GPD1L, MYBPC1, HSPE1, HOXA6, PCBD2, NANOS1, SACK1H, KRT10, PGA3, MT-CO1, SMIM5, FAT3, BPHL, TMEM117, MYL5, HTR2B, ARHGEF37, EVI2A, KLHL23, DGCR6, WDR31, FBP2, KLRG1, NCS1, RPL23, MT-ATP6, RPL6, GPRC5B, AKT1S1, POLR2L, RD3, MB, ANGPTL7, PRRT4, SRPK3, C1orf21, UQCC5, PKD1L2, LAGE3, ABLIM3, SPRY2, FABP3, ST3GAL5, TMCC2, CENPV, PDK2, CLDN5, OTUD3, CMTM4, IRF6, LTK, SNCB, USP6, ASPNAT, TP53TG3D, DBNDD1, MAP1LC3A, MREG, S100A13, TSPAN13, HOXC9, CTNNA3, YIPF7, VSTM2L, MRPL33, REEP2, NDUFA11, VDAC3, CASTOR2, NDRG2, TRAPPC2L, FTCDNL1, DBI, TCEAL4, MVD, MINDY1, ACO1, NDUFAF8, CCDC169, CBX7, PRADC1, COX17, HOPX, MVK, SPSB4, AMPD1, SLN, PLAAT5, PTGES3L, GPC4, BCR, FRAT2, TPPP3, IMMP1L, FGFBP2, IL17B, PRXL2A, BTBD6, TMEM170B, FGF7, F12, PTP4A3, TMEM38B, CYP3A4, TCTA, PGAM2, COX14, NUDT8, DHRS7C, STOX2, PYGM, FSD2, NOXA1, SLC25A23, DIRAS1, MYH7B, ITGA10, CMBL, DBH, FITM1, MOSPD1, LIPH, NDRG4, BEX2, NT5C1A, KREMEN1, ACTR3B, TFRC, ARB2A, UQCC6, RASL10B, POPDC3, MT-ATP8, DLGAP1, ATP6V0E2, CLMN, LRFN4, SNRPN, FUZ, ZNF106, THRSP, RTN4R, TMEM169, FAM184A, FGF13, ACACB, CSRNP3, CFAP61, CYFIP2, ACHE, OR7A5, P2RX5, MYBPH, ADRA2C, SEMA6C, TNNC1, SELENOP, REPS2, SLC2A4, SCRG1, IFTAP, RNF157, NDUFC2, PARD6A, RBFOX1, PHYH, LRRC20, MCRIP2, PIAS2, SLC45A3, CHADL, SNRNP25, GDF11, PPARGC1A, ZSCAN4, ACO2, SRL, SLC6A19, DIO2, LPAR4, TMEM97, EPCIP, MOCS2, HSPB7, AMY2B, SCUBE2, TMEM256, GRK4, HOXA7, ADGRV1, FOXO4, PKHD1, ITGAE, HLF, TCEAL7, QPRT, NIPSNAP3B, MRAP2, ASB1, STRBP, TMA7, MYL1, SLC25A4, ASB14, TCEAL1, TXN2, TTL, SPX, ANKRD9, MT-CO3, COX6A2, ATP5MF, SPTBN4, SLC40A1, CERK, ENO3, AGAP1, MYL6B, COLQ, METRN, MESP1, MRPL41, BLCAP, CARHSP1, COQ8A, TRPM8, NT5M, CAV3, MIF, TMEM38A, WASF3, EML6, NDUFAF6, MYOM1, ULK3, GET1, FNDC4, STON1, HCFC1R1, NT5DC2, XIRP2, COX7B, PSEN2, FAM89B, MYL11, CTSH, YPEL3, C1orf105, ITM2C, DEPTOR, CREG2, GCAT, TNNT1, FBXL22, FAM13C, RAB17, RAB40B, MACROD1, RPL26, GKAP1, TFF3, IZUMO4, CA7, RSAD1, ATP6V1F, MYOM2, PET100, ENHO, WNT4, LMOD3, NUDT3, WFIKKN2, PC, CLCN4, GATD3, CYP2R1, TMEM143, LIN7B, BCAT2, PGBD4, LNP1, TCAP, INSYN2A, SAT2, CACNG1, PCYT2, UBE4B, CRYAB, GAB2, ACYP2, KLHL41, PGA5, VAT1, CD36, KLHL40, RASSF2, ATPSCKMT, MANEAL, MTURN, SGCG, ADSS1, RBM38
